Paper: PMC9889621
Gene lists read by software from the paper's tables and supplementary files (Rummagene). Names were converted to human gene symbols, whatever the organism studied; row order is not kept.

Column: JCMM-27-392-s004.xlsx-Table_S2-FLOT1-correlated_genes_in_TCGA_and_CGGA_cohorts
Caption: p < 0.05. The results showed that 180 genes were related to TCGA (Table **S2**)  TablesS2‐S6  Click here for additional data file
Genes (181): ZNF37A, SMC3, POLR2L, TNRC6B, ZNF652, POGZ, IFI27L2, MBD5, TMEM134, RMND5A, EDEM2, CCDC93, KMT2E, RFC1, HEATR5B, JRK, GPATCH8, BCOR, ETHE1, IFT43, GATAD2B, ZNF605, ZBTB40, PBX1, SETD2, UPF2, USP7, HEBP2, TMEM147, SPEN, EIF1, MRPL2, SART3, ASH1L, RABAC1, TCF20, PHPT1, TSLIG3C, TMSB10, HNRNPH3, NOLC1, PHF8, NOP10, DHX57, GPX1, HCFC1, LGALS3, TTC3, COA8, OAZ1, DIP2A, MEA1, TCF4, SERF2, FOXN3, BLTP1, CNOT1, IAH1, RPRD2, NSD1, PSMD13, DNPH1, PLEKHM3, TTC28, ASL, ILK, ANKRD17, RRAS, ARID5A, TAGLN2, RRP36, ZCCHC14, SMIM12, SMIM29, MAGI1, SH3BGRL3, DDX46, KMT2A, SERPINB6, RNASEK, AMER1, CHD6, FARS2, TMEM179B, SMC6, DRAP1, RHOC, S100A6, CHD7, ZRANB1, USP34, MYDGF, ARID1A, MYL6, TASOR2, SOS1, CSNK2B, KDM3B, NBPF1, TNFSF12, YTHDC1, UBN2, ANKRD50, PBRM1, KAT6B, BIRC6, PUM2, PSMB8, CD63, QPCTL, RNF181, PFN1, CNTRL, ALMS1, ZNF623, RBBP6, SETD1B, TMEM223, MED13L, TET3, NIPBL, RILP, DROSHA, PKM, CLIC1, ZNF445, BPTF, SRRM2, ZNF609, RBM12B, FAM168B, CDK2AP2, MRPL17, ZMYND8, ZMIZ1, TOP2B, ZNF638, TMEM205, EMSY, ANKRD26, UBE2F, NDUFC1, KANSL1, KIDINS220, ATP6V0B, UQCRQ, NEU1, PSME1, EMC7, OVCA2, CD151, SAP130, CIB1, BATF3, VAMP5, TRIM33, TMEM141, OGA, ACACA, SERTAD1, NR2C2, ARPC4, MBTD1, PPP1CA, LRP6, PRELID1, MICOS13, MED1, CREBBP, CAPNS1, FLOT1, CHID1, ZBTB39, FIS1, BOD1L1, SELENOH, NSD3, TAF10, SON, KAT6A, SELENOS

Column: JCMM-27-392-s004.xlsx-Table_S2-Unnamed_4
Caption: p < 0.05. The results showed that 180 genes were related to TCGA (Table **S2**)  TablesS2‐S6  Click here for additional data file
Genes (1589): DHPS, TNFSF12, VPS35L, PDCL3, CNTROB, TMEM109, TTC4, GSS, MAP3K12, CLTB, BANF1, DDX10, CDPF1, ACTR5, MALSU1, HMGCL, DPP3, CYBC1, SLC9A1, YIF1A, MAP2K3, SLC25A38, SLC38A12, PLPP5, ZBTB45, MTHFS, EOLA2, RPUSD3, ERVK3-1, TMEM35B, LYRM4, RAB1B, TBCB, CNPY3, POLR3K, MRPS21, NME4, DEDD2, PCBD1, MIPEP, COMT, MUS81, TMEM42, ANKRD13D, EIF2B2, TAMM41, CLK3, ACTB, GIPC1, TRAPPC14, NECTIN2, SCO2, MED9, STRAP, COA3, HEXA, ACTR8, AGTRAP, RFT1, CAPN1, MYL6, GPC1, PSMC5, TSPAN17, MRPS9, ITPKC, NOL7, PML, SHARPIN, SEC16A, SMG9, SLC67A1, TBC1D1, MRPS15, SLC35H1, ESS2, NIT1, ERCC1, ELOC, PLEKHM3, OSER1, PPP1R18, RPN1, ATP6V0E1, RBX1, TRAPPC5, GSTZ1, SAT1, RHBDD1, PORCN, COX14, RABEPK, KDELR1, PSMB4, NDUFA3, EIF6, PHC3, TMSB4X, COQ6, NR2C2AP, PAF1, LGALS3BP, SKIC2, PSMA7, STK11IP, PET100, PSMD13, FHOD1, COG7, NUDT19, DDX41, SH3BGRL3, TMEM50B, GRK6, ZNF341, FBXO25, CTSA, ALAS1, HDAC7, RAE1, ZDHHC4, SNX11, PSMA4, CPSF4, HARS1, HINT1, NOP16, BAIAP2, STARD3, IDH3G, P4HTM, SUCLG1, SHKBP1, ADRM1, PSMC6, EIF3D, PDHA1, ZNF446, LSM10, DDX28, ARHGEF1, ARF5, POR, STMP1, PHF11, CSTB, CLN6, DYNLT1, MANF, GUCD1, SWI5, NPC2, RPP21, NDUFV2, AAMP, LONP1, MRPS33, ATP5MG, PSMD4, ARMC7, GTF3C1, TNRC6B, AHSA1, VTI1B, BTBD6, TNIP1, PSMB9, H4C5, PSMB1, PNPLA2, CORO1B, HPS3, NDUFA1, NUDT5, ELP2, PSMD8, RRAS, NR2F6, PSMC4, EIF3F, PIGB, C1QBP, MAPKAP1, GNPTG, RER1, CARHSP1, DBNL, DDX54, NXT1, KEAP1, DPY30, TRPC4AP, ZC3H3, PCIF1, DAZAP1, SLC25A3, MRPL36, FOSL1, DDX39A, RPL11, ATP5MC1, DNASE2, SPAG7, POLDIP2, POP4, FKBPL, CHTOP, RHBDD2, TOR1A, ATP5PD, URGCP, MRPS18A, BBX, COX8A, TXNL1, PHF1, CARS1, AKAP13, ATP6V0C, NAGK, MRPS2, UQCRQ, RELA, POLR2H, ORMDL2, TRAF3IP2, PPP1R37, ELP5, NSFL1C, NDUFB2, PSMC1, ACAD9, MSRB1, SAFB, BOLA3, ATPAF2, TNFRSF12A, FHIP1B, PIGG, STX18, NDUFAF2, NDUFS3, HSD17B10, CCNQ, ANAPC16, BTF3, TAGLN2, DEF6, REXO2, PBDC1, PHLDA3, ORAI3, BLOC1S1, MTCH2, UCHL3, CCDC9, RHOG, EMC7, DCAF15, UFSP2, SLC27A4, B3GALT6, TMEM138, OXA1L, METTL22, SMPD2, KAT5, VKORC1, FERMT3, ALDOA, TMEM250, ACP2, CGRRF1, MLH3, CENPP, KRT10, RILPL2, KRABD3, TMEM11, G6PD, MED7, ATP6V1H, PEX14, GGN, CAPZB, R3HDM4, SMARCAL1, NEDD8, ZNF408, SDF2, RNF130, EPRS1, RELL1, LGALS3, UBE2L3, TPT1, POLD4, RMC1, DHX38, AK2, NDUFA8, BRD9, CHCHD1, TMEM134, ERAL1, UBA1, HTRA2, MOB2, COX16, CHMP6, SF3B4, MANBAL, CUTA, ATP6V0B, SSBP4, IKBKE, POLR1H, MRPL13, TMEM60, SERPING1, COX6C, RANGRF, TRAPPC3, GNB2, CCDC86, RUFY1, HMCES, PTPN2, CHMP4B, GSTK1, HSF1, CDYL2, NDUFAF5, TMEM179B, SMIM26, PARK7, SGSH, GLRX3, ZNG1F, RIN1, ORAI1, FAF1, RBIS, CNPPD1, PRDX5, COMMD5, PUM3, CNPY2, PTRH2, RIOK2, BAX, KIFC3, SETMAR, GSTO1, AP4M1, GTF2F1, PSMG3, RELB, CRNKL1, STX5, WHR1, TPM1, APRT, SERTAD1, TBP, UBE2J2, CUL3, DAPK3, CNDP2, ARPC5L, CTTN, HIGD2A, PIN4, CHMP1A, ALG8, SAMM50, TPK1, PPM1M, C15orf61, GTF2IRD1, CYP2R1, AP2M1, PRMT2, BET1L, ATRAID, SNU13, ARL8A, ATP5MF, SH3GL1, MRPL18, BCAP31, MRPS16, ABCD4, ABT1, DEXI, MRC2, GON7, RPS14, BBS9, TBCA, LAGE3, TMEM256, BLVRA, MFSD12, ADPRS, ANKRD54, FLII, WIPI2, B3GAT3, THBS3, INTS13, GPS2, MMAA, TRIAP1, LSM5, RUVBL2, FBRS, LY96, TICAM1, SMARCA4, LEMD2, EMC9, ZNHIT1, SLC39A7, RIN3, DROSHA, EXOC3, INO80E, TNFRSF1A, SSR4, PTDSS2, TKFC, TXNDC17, SELENOS, SLX1A, GUSB, ZNF292, MDH2, BRF1, RPUSD1, ERGIC3, MRPL16, COX7C, CD2BP2, ACP6, SERTAD3, TOM1, SSR3, NDUFA6, NCF4, DPM3, RABIF, RNH1, NDUFS5, FAM3A, TCEAL8, ACSS2, SERP1, VPS9D1, UACA, SNAP47, CARS2, GATD3, S100A10, SNRPA1, FARS2, MRPS31, ASCC2, PNKD, FNDC4, BORCS8, UBE2V1, STX4, SRRM2, ATP1B3, RRP12, MGST2, TOR2A, HDAC3, EEF1AKMT1, NMRK1, MYG1, CAPN10, RILP, TAPBPL, NIT2, TATDN2, PEX39, IFNGR2, TRMT2A, PHC2, HIKESHI, HLA-E, CHID1, BLOC1S4, FDX2, APOL2, TOMM40, ALG5, ZFYVE19, UTP14A, PXN, FAU, PYGL, ADD1, ACBD6, UBR4, GUK1, POP7, CLPTM1, GLRX, PLOD1, ANXA11, SQSTM1, PLEKHM2, FAHD1, TXNDC11, CDC26, UAP1, PMPCA, HDDC3, WDR81, GPN2, PLK3, SPNS1, B9D2, EMC6, NDUFAF3, CTDSP1, TMEM102, SMIM7, S100A6, ABHD14B, RPS6KB2, CPTP, RASSF1, MLX, TMEM185A, CCDC107, CFL1, SHISA5, YJU2B, MED27, TRAPPC1, FAM120B, TMSB10, C8orf58, CCT8, SMIM20, ABCC10, IMP3, SEC13, DHRS7B, GNA15, ARPC2, MRPL34, ATP6AP1, SIRT3, OST4, PSMD9, ZRSR2, LYSET, JMJD6, TOE1, DUSP23, EEFSEC, IDH3B, AVEN, SNRNP35, INO80B, ARCN1, U2AF1, UXT, PDCD6, UBE2Z, ZPR1, HEBP2, PRKRIP1, DECR1, SNRPF, AP1M1, MAP1LC3A, EPS15L1, PFKL, NQO2, TARS1, SERPINB6, MLLT1, CD63, NPEPL1, NELFE, TUFM, BAG6, ANAPC5, SLC75A1, NSMCE2, GNAI2, PFN1, PRDX6, INTS10, COPE, TMEM14C, PTRH1, BATF3, MRM3, PSMA5, FGD4, ATP5PF, GNL1, PGAP6, RILPL1, PRKD2, SCAF1, PMF1, PRDX4, MRPL9, TBC1D31, NOPCHAP1, FAM20C, EIF2S2, NAT10, PTRHD1, PPIA, SLC8A1, SIRT6, RTN4IP1, RRP36, UFD1, LMF2, NEU1, MRPL58, ENY2, ERCC5, MRGBP, RBM42, SF3B6, CCDC22, GPR137, PRRC2A, IFT43, SELENOH, TPRA1, TXNDC12, TRIM28, DNTTIP2, GCFC2, POP5, ATG4B, ABCD1, MRPL2, MAP7D1, SCLT1, ZNF609, RIPK1, PUS1, POLR2L, NCBP2AS2, SFMBT2, VIM, UQCC2, GPAT4, ELAC2, DPCD, IFI27L1, TSEN34, QPCTL, RNF25, MGAT4B, TMX2, TARBP2, RBM22, COASY, PDCD5, RBM19, TRPT1, EEF1E1, TXN, TOMM6, SNUPN, PSMB6, ARID5A, MAF1, MARK3, BOD1, PSME1, DDOST, UBAC1, RAB3IL1, WDR70, FBXL6, EIF3CL, RCC1L, STK16, PYM1, NAGLU, APH1A, INTS15, CCDC137, NDUFA10, CMTM3, TSG101, BCL2L12, CHCHD4, STK25, PRELID1, CHCHD7, RAB24, JMJD8, MLKL, MED15, UBL5, KLHDC8B, SLC39A3, UBE2F, RNF7, CHLSN, CEBPB, FMNL1, MED8, POLR1D, REEP4, ATP5F1E, RANBP3, MVB12A, TIMM17B, DRAM1, ZNF787, UBALD1, ZFAND2A, CYB5R3, SRP68, TPI1, GTF3C6, MTHFD1L, FAM162A, EIF1, CSNK1G3, RAD23A, UCKL1, TMEM255B, TBC1D10B, RIC8A, KARS1, GPX1, MIEN1, GMDS, TMED3, DHRS7, VDAC1, MRPS18B, SOD1, OGFR, SLC25A19, ATG2A, PRPF6, TRIM21, SUPT6H, ADSS1, MRPS11, NDUFA2, LSM4, UBC, GNG10, RGS19, C19orf53, WAS, ATF4, NFU1, TRNAU1AP, CCDC12, LGALS1, PLEKHA4, BNIP1, SCYL1, EIF3I, ENTPD6, HYAL2, KLC4, PRR13, DHRS1, PIGH, RALY, OBSL1, JAGN1, ZNF524, MRPL17, ST6GALNAC4, PRKAB1, ABHD12, VPS37C, NUTF2, DDX31, BUD13, SLIRP, CIZ1, WDR25, THOC1, SRP14, PTPA, CTDNEP1, TRIR, LENG1, FLOT1, SDHAF2, TGFB1I1, POMT2, PGLS, CTNNAL1, MCUR1, NAXE, ARPC4, TMEM18, ARHGDIB, MAGED2, DHX37, DAGLB, GPX4, TMEM214, CDIPT, TCEA2, BRI3, MRPL4, CSNK1D, PLCB3, SNRPB2, GSTP1, IFITM3, SEC11A, DPM2, YIPF2, TMEM141, HAX1, PLOD3, CEBPZ, ARMH3, VWA1, ETHE1, PIK3R6, NFKBIA, PSMB8, TIGD6, NRSN2, FGGY, NFKB2, NTMT1, UBXN6, TACO1, EIF2AK4, EARS2, TFB1M, PLEKHO2, S100A11, ECI2, MMP24OS, BRK1, CFAP36, MAP2K7, SYVN1, EXOSC7, BCS1L, THUMPD3, QSOX1, MYDGF, SYF2, FPGS, MTG1, MGAT1, SNX14, DNTTIP1, ARPC3, NAP1L4, PDRG1, BCL7B, ADCK2, RBM14, HDAC8, RESF1, ITPA, GAK, PRR14, XRCC1, ITGAE, NPLOC4, TAF10, MED10, SMG6, TAPBP, PARP6, KLF16, MRPL46, AGPAT1, CSNK2B, GMPPA, FBXW7, PLXNB2, PSME2, TNFRSF14, VPS25, ATP6V1F, RNF40, TGFB1, MEA1, ALG1, RPF2, FIBP, GRAMD1A, B4GALT3, NRDC, CCT7, COPG1, BARD1, PFDN1, CALR, NR1H2, SNRPB, INAFM2, DNAJC30, DTYMK, ARFIP1, UQCC6, ZNF706, IFITM2, PKIG, CRELD2, ZNF622, ABHD11, SAAL1, ZYX, CDC37, PI4KB, PTPN6, TMEM101, MRPS18C, GABARAP, U2AF1L4, MED11, TMED1, TMA7, NUBP1, IMPDH1, TRADD, SHFL, GAA, SEPHS2, ZNF585A, SLC39A13, GOLGA5, DAP3, CXXC1, NDUFAB1, TMEM243, PARVB, TALDO1, EMP3, PYURF, EIF4A3, TMEM53, TCEAL4, TRMT112, MRPL32, VEGFB, ACAA1, ABHD16B, S100A16, OVCA2, MRPL11, TOMM7, TRAPPC4, GTF2H4, ANXA2, EMG1, GYS1, ZNF576, DYRK4, TAF9, NAPA, UNC93B1, TRIP6, AIFM2, TMEM223, CMTM7, DYNLL1, ELOF1, PREB, VPS4A, CD59, SLC52A2, PPP1R12C, EBNA1BP2, COPS6, TLE5, ARHGAP17, TMEM203, YIF1B, ZDHHC24, HEXB, CDC16, RBBP7, GEMIN6, ISCA2, USP4, RAB5IF, RFNG, ZFPL1, GLRX2, RPUSD2, CDK2AP2, PPP1R16A, ARHGDIA, RAB34, HDHD3, PKM, INTS4, ARRB2, TMEM150A, ZGPAT, PRKAG1, DPP9, CNOT12, LTA4H, USE1, MVP, SWSAP1, CERS5, CHD6, PRAF2, CYC1, ZDHHC5, MYL12B, CD276, SKIC8, CDYL, SMOX, TMEM147, DYNC1H1, MRPS6, CYB561D2, ABHD17A, CHD8, IFT52, UNC50, C11orf68, VAC14, OTUB1, POMP, RNF113A, CIB1, UBAC2, SPIN2B, ATP5IF1, HSPA5, FARSB, ARPC1A, NACC1, AIP, RBCK1, CRACR2B, PTPN18, LAMTOR5, ALKBH3, MRPL14, ZNF511, PROCR, RPS27L, HECTD3, ZNF672, CTNNBL1, PRMT1, SEC61B, ZNF236, GGCT, PSMG4, CHPF2, ZKSCAN1, COX7B, FCGRT, B4GALT7, TUT1, PPP1CA, ZNF703, TMEM205, SMIM29, BMP1, SNRPC, TSLIG1, SLC43A3, PPDPF, TMEM186, SLC35D2, NTPCR, CCND3, DNPH1, RAB32, RP9, TIMM23, TMEM126A, GAS6, AIG1, GNG5, NDUFV3, MRPS24, SMIM11, TRIP4, TAX1BP3, PSMG2, RRP9, IBTK, MTLN, BRF2, PABPC4, PCK2, EIF2D, RNF10, JTB, HSPA4, ARF1, EIF4E2, MCRS1, BUD23, MDP1, MYO9B, NFKBIB, SLC38A6, MIER2, BAK1, TMEM9, FBXW5, RTL8C, SNX17, FURIN, SLC35C1, FLYWCH2, ZNF839, NOB1, EIF4G1, PIGT, CD81, MECR, VASN, BABAM2, PPIE, RNF149, PPP4C, FRG1, FADS3, UBE2B, DXO, POLR2E, SRSF7, MTRES1, MAPKAPK2, ENO1, P4HA2, RMND5B, COMMD1, TMUB2, MRPS12, VPS11, TXNDC15, DNPEP, ZNF836, RNF114, PPARD, COPRS, COQ4, LAMB1, SMIM19, STN1, GPR108, GLA, OTUD5, P2RX4, VAMP5, MTIF3, ERP29, ARHGAP45, INO80C, FSTL3, MEPCE, GEMIN7, NUP205, SLC3A2, OAZ1, WRNIP1, MMS19, SDF2L1, PPME1, DGUOK, AKR1A1, CCDC28A, TMEM59, SAP18, CARM1, ZNF865, SERF2, UFC1, PAM16, UPF1, HTRA1, DDAH2, EMC8, ACADVL, MPRIP, RNF166, POLL, IMMT, NDUFB3, DGKA, EDEM2, CCDC124, SCNM1, THOC6, CC2D1B, CCNG1, RABGGTA, PMM1, GMEB2, ACOT2, SSU72, GTF2E2, SERPINB1, RBM34, TSPAN4, SIRT7, ALDH3B1, BSG, RNPEP, SGTA, ERG28, CKLF, ENG, MRPL43, BIN3, WDR45, SNF8, LSM2, NME1-NME2, TMEM115, LTBP3, COMMD7, NTAN1, CSNK1G2, ATP5MC2, IAH1, ELP6, MTMR14, GPI, DYNLRB1, CCDC7, ARFIP2, CCDC102A, NANS, RAB13, CMC1, SNX33, SF3B5, RBFA, IFT20, TMED9, FKBP2, CYTH2, C1orf162, CBY1, TELO2, FUNDC2, PSMA6, FHL3, EFEMP2, STOML1, NRM, SUGT1, RNPEPL1, SMUG1, TWF2, CRELD1, IRF2BP1, DHX8, YIPF1, ANO10, TINF2, SSBP1, MRPS26, GPSM3, UBE2M, ACOT9, PEDS1, MCTS1, METTL17, PIP4P1, UROD, ACOT13, TNIP2, PLEKHO1, RPL36AL, G6PC3, HDLBP, ACTR10, PI4K2B, MPG, TMEM259, SLC4A3, FUS, PSMD6, ALKBH1, TEX264, HIPK3, PINLYP, RNF167, DNAJB12, ECH1, BCL2L1, PPP2R1A, SLC25A39, CLK1, PPP6R1, NDUFS4, SND1, DUSP3, THAP4, MOSPD3, FAM32A, PSMA3, COPS5, DDT, DIS3L2, IFT22, CRTC2, TIMM10, S100A13, DNAJC4, PIGC, COA8, PLD3, ADPRM, GLMP, IKBKB, PHKG2, XRCC6, RPIA, SUGP1, UQCR10, CD151, IL10RB, DCPS, UTP6, NXF1, SF3B2, ZBTB20, CTDP1, TMEM62, TIMM44, TRIP10, FAM114A2, TAF11, VIRMA, RING1, SPI1, TBXA2R, NUDC, TIMM9, ERMARD, GALE, TTC38, BCKDK, RTRAF, PSENEN, MYL12A, CLBA1, TMEM222, CYSTM1, DRG2, OGFOD2, CAVIN1, MRPL40, H4C2, MGA, DHRS4, TUSC2, TMEM120A, TPD52L2, KDELR2, ATP5MC3, FAM50A, ABCF3, NRBP1, FAM161B, UBTD1, UNC45A, TADA3, TMEM258, DAD1, SPG7, PEF1, CHMP4A, TMEM86B, RAB11B, ZNF628, EIF5A, TIMM22, RPL26L1, OARD1, PPP1R35, TMEM234, TCTN3, MRPL37, TIMM8B, ZNG1A, PGAP3, NDUFB6, SQOR, MPC2, PHB1, CLIC1, DTX2, SDHB, ZNF768, CTNNA1, C1orf35, UBB, TIMCC, DIABLO, ALG3, DHX30, HS6ST1, C1orf54, RHOC, FKBP3, STX10, RNF181, STK10, USF2, MTG2, KRTCAP2, ARAP1, MRPL57, CINP, CDK16, ENSA, SCFD1, INAFM1, AP1B1, MKKS, ARSA, ANKIB1, NDUFB1, SLC27A3, IL17RC, DUS1L, LMAN2, SSNA1, SAYSD1, ITGB1BP1, RHOT2, THOC7, M6PR, NDUFC1, ABHD16A, RRP8, COA6, NGDN, NOP10, DBNDD1, NOMO3, EMD, SIVA1, RAB4B, ECHS1, SLC38A10, PPIB, SLC8B1, PPM1G, COX6B1, EBP, PIM3, UQCRC1, NUDT22, PSMB7, NRDE2, TMEM39B, YARS2, EOLA1, P4HB, CLEC4A, TTC1, POLR2G, CHMP2A, EWSR1, ANKRD37, NUCB1, PPP1R15A, SLC61A1, PDIA3, RNASEK, RNF214, PDLIM7, ILK, GHDC, PEX11B, ZNF148, SARNP, SLC35B1, RWDD1, NUDT16L1, LAMTOR2, ACTG1, SCMH1, FLOT2, TMEM208, SLC44A2, HS1BP3, PTPMT1, METTL13, CARD19, PCGF1, RNF215, NECAP2, PTS, HSP90B1, SEC61A1, RPS18, DERL2, CNIH4, DDX39B, TRIM27, FKBP1A, COTL1, SS18L2, CIAO2B, SDF4, AKR1B1, IPPK, NADSYN1, ZDHHC1, PSMC3, UBE2L6, SLC50A1, AKT1S1, FTSJ1, HADHA, NCAPH2, OXLD1, CZIB, PSMB5, RNF126, DHRS12, SLC49A3, SAMD4B, RPA3, PEPD, YDJC, SPCS1, RBM8A, IFRD2, SSR2, SRP19, MRPL22, USF1, OGFOD3, SLC25A11, LMNA, ANG, TMUB1, SLC35B2, LSM3, ACY1, SLC43A2, AIFM1, PRCC, POLR2J, DENND6B, NDUFAF4, DRAP1, NAIF1, BCL3, COA4, ZNRD2, RTF2, TZMP1, ZDHHC12, SDHAF1, RTL10, WDR53, SRA1, NR2C1, WDR83OS, KXD1, IKBIP, TSLIG3C, AUP1
